Paper: PMC11619169
Gene lists read by software from the paper's tables and supplementary files (Rummagene). Names were converted to human gene symbols, whatever the organism studied; row order is not kept.

Column: 12864_2024_Article_11105.nxml-Table_1-Gene
Genes (6): ACTB ARL4A DSCAM MYORG PXDNL SLC16A2

Column: 12864_2024_Article_11105.nxml-Table_3-Gene_Name
Genes (8): ACTA1 BEST2 FBXO3 HECTD1 PARP3 PCK2 TPI1 UGT8
